Gene lists read by software from the paper's tables and supplementary files (Rummagene). Names were converted to human gene symbols, whatever the organism studied; row order is not kept.

Genes (9): ACHE CELSR2 LRRC37A2 LRIG1 CPE FSHB FOXO1 HS6ST1 FN1
Column: fmed-11-1426261.nxml-Table_1-Proteinsa; Table_1.XLSX-5-Supplementary_table_5_The_same_IVs_obtained_from_the_replicated_UKB-PPP_cohort; Table_1.XLSX-7-Supplementary_table_7_The_results_of_external_validation

Genes (1855): IGFBP6 GRK5 ADA KIR2DL3 APRT PENK IL22RA1 ASPN SERPINA3 MCFD2 DSG3 PTPRS CCDC50 SBSN DTX3 FCN2 CXCL10 RABGAP1L IGSF21 EREG AGRP PSRC1 ST6GAL1 VTCN1 ITGAM CEACAM1 PECR RBP1 NT5E CKAP4 FOLR3 UMOD PLXNA4 BSG CEP43 LILRA3 OSMR LATS1 SCRG1 GNPDA1 IL15RA SLURP1 ATRN GGT5 PTPRM SOD3 MSR1 PLA2G4A SLC16A1 KIR2DS4 EFNA4 COL24A1 IL1R1 DFFA CD79B PTRHD1 IL4R SEMA7A CTSC LGALS3BP NUDT16 TNFRSF19 COCH CD74 CEP85 CHCHD10 CTSL MANF PDCD1LG2 ACY3 IL6R PIGR CNTNAP2 FCGR3B PDIA5 IL19 AMPD3 TNFRSF6B HDDC2 ADA2 SEPTIN8 NCAN TNFRSF14 CD163 CD80 GIMAP7 KLK15 CLU PRTG TIGAR FAP PTGDS WASF1 GSTM4 TNFRSF11B THTPA LYVE1 ISM1 LILRB1 GFRA1 CD7 ERMAP TCOF1 CDH6 CD2AP PGF HPGDS DBNL FGFBP3 PNLIPRP2 ROBO2 SPINK4 DGCR6 CDH17 SH3GLB2 SDC1 SIGLEC5 NUMB PRDX3 FASLG MMUT PHYKPL ARB2A CDHR2 AGR2 SCAMP3 CRELD1 NPTX2 FAM3C SAA4 ITIH3 TFF2 AFAP1 CCL2 NAGA TFF1 FXN CD248 TSPYL1 ZP3 CRADD NTRK2 MANSC4 B3GNT7 ERBB4 MEGF11 CLEC4C CALCB LAIR1 GPNMB CNDP1 SSC5D IL33 MMP12 IL6ST AKR7L TNFSF8 APOF ECM1 CHAC2 ADGRE1 VIT GBP4 VSIR KLK7 QDPR TWF2 CCDC80 CASP8 ERP44 FIS1 KIR3DL2 ARHGEF5 ACVRL1 MYDGF UPB1 PSME2 MRI1 DPP10 ACADM YAP1 LGALS8 SMOC2 TPR CST1 ISLR2 ABO KLK12 PZP GNLY NOS1 ADH1B MSTN ALCAM AHCY HS6ST1 CD4 GPR158 PROS1 TMEM106A OMG EZR PSMG3 CRH WASF3 NFE2 EFNA1 AGRN CCL7 NME3 TNFRSF13B SERPIND1 ENPEP SH3BP1 BNIP3L CCL17 TSPAN8 OSCAR IGF1R DDHD2 TACSTD2 LAMP1 CD207 CA13 DKK1 ANPEP GPR37 NADK CPA1 CSF2 CLPS CCN1 NID2 SMPDL3A ALPP WFDC1 ACE PPP1R14A ACAN PM20D1 VSTM1 HJV SETMAR FXYD5 C2CD2L MYOC FSTL3 DAG1 IGFBP3 CCN3 NBN ITPR1 STAMBP OMD ECHDC3 TNN OGN LRP11 ADGRD1 DDC RTN4R PRTN3 ARG1 ADH4 ASPSCR1 CAMKK1 CD101 FCAR CD86 CA2 SPINK2 VSIG10L KIT ACOX1 FABP3 SEZ6L2 RSPO3 C1QTNF5 PODXL2 ANGPTL4 NAPRT LGMN DPY30 DBI LTBP3 NFATC1 DNAJB6 NUB1 CD28 SERPINA9 PTS PVR PCDH7 PXDNL RAB44 NEXN MUC2 CHLSN SPINK8 TST CDH23 FCGR2B ESAM RTBDN ENO1 AZU1 CA1 CA9 NAAA CCL3 FGFR4 SMOC1 GSTA1 TNFSF14 CD55 STC2 CTSO SPARC EPHB4 GIT1 LCN15 SF3B4 BRSK2 AAMDC SLC27A4 LAMB1 HSDL2 AREG MMP1 SHBG CRIM1 CELA3A CD48 CRISP2 ADGRE5 GZMH PI16 NSFL1C SPINK5 SCGB1A1 CD34 ADAMTS15 SPINT1 GSN TMED8 DKK4 F3 CST7 ITGBL1 CD58 KLK11 IL1RN NOS2 CES3 CXADR RILP ATOX1 MAD1L1 FST PPP2R5A GNPDA2 HEBP1 LPA LILRA2 STAB2 FGA HSD17B14 PADI4 SNX18 S100A13 SUSD1 ASGR1 SNX9 ICAM4 PCSK7 AGT DHRS4L2 APOC1 SPRR3 MST1 AGXT RNASET2 COL2A1 AHNAK2 ACAA1 HMOX2 TDRKH TTR TNFRSF17 DCXR CAT SEPTIN9 RPE DECR1 CPPED1 S100A11 CEP152 ATRAID TLR3 GAS6 PLAU CXCL14 TXNDC5 TTF2 LHB CALB2 TPP1 CNTN2 IL36A RIGI PLA2G10 ARFIP1 MCAM MAP2K1 TMEM25 CHL1 PARD3 LYSMD3 CLEC1B LBP ENPP7 ACRV1 CCS CR1 GORASP2 C2orf69 CREG1 PIBF1 VEGFC LAG3 FRZB WASHC3 RNASE6 FGFBP1 CA12 PGLYRP2 CES1 TNR CEACAM16 FOXO1 PALM2AKAP2 CYB5R2 HEXIM1 KITLG EGFLAM KYAT1 CDKN1A KLK4 DPP4 CD83 SLAMF7 TNFAIP8 HDGF EDDM3B MOCS2 NHERF1 RNASE10 CRTAC1 COL9A1 USP28 TBCA ICAM3 LYPD3 VWC2 VAV3 IL17RA CPOX PLG FCER2 HGFAC INSL5 NPC2 ADAM9 CLGN SDC4 FCAMR SIGLEC10 CNTN5 MGLL CEP170 PCDH1 TRIM5 LRG1 NOTCH2 UROD DNM1 MATN2 PRSS2 NAGK F11 LTA4H ERBB2 ACTA2 ANGPT2 CEACAM6 SERPINE2 PCSK9 ADAMTSL5 TFF3 SHPK ANGPTL1 PRSS27 ELAC1 CXCL8 ARHGAP25 SCRN1 CD40 TNFSF10 TFRC CPE CD6 C5 MUC13 GIPC3 ANXA11 IGFBPL1 SERPINI2 RGMA NMI BID CCL25 CDON CETN3 SOD1 CRIP2 PARK7 CRELD2 CXCL13 FKBP1B PLIN1 DNAJC21 HMBS PCBD1 SAMD9L PHACTR2 PLAUR EHD3 CD59 NHERF2 PGLYRP4 SEZ6L CRYM F13B CD5L CHGB PMM2 GNAS SLAMF1 CACNB3 CCL24 FOLR2 MAN1A2 PRRT3 NELL2 DNPEP PER3 BLMH PON1 LEFTY2 C1S SELL TBC1D23 ITGAL CTBS SLC39A5 IL34 C1QA RELT GIPC2 NCR3LG1 ACRBP LY75 SMPD1 CD209 IFIT3 NOMO1 KRT5 MME FUOM DCBLD2 FABP9 CEMIP2 HEG1 GPRC5C FABP5 CDNF SERPINH1 GBP1 CD300LF SULT2A1 CHGA PRDX1 PBLD ECE1 BCAM RTN4IP1 NCAM2 OPTC GALNT3 CHCHD6 CTSD CTRL KIAA0319 EBAG9 VWC2L SERPINA6 TEX101 CFHR5 F12 SNCG LDLRAP1 LY6D S100A4 ADAM12 CD300LG PPBP MAVS IMPA1 KLK14 MZB1 KLRB1 GGCT DOC2B FAM171B MPI S100A14 DMP1 SERPINF2 ITGB2 DDT TPK1 ENPP6 DLK1 SPON2 LONP1 PPP1R14D PDGFC GP2 IL10RA RNF149 PI3 PSG1 FOLH1 CD177 TRIM21 SERPINA12 CLEC14A WFDC2 PLXDC2 FGFR2 CDH3 COL1A1 CPA2 MUC16 CBLIF LPCAT2 CDA NPTX1 IGSF3 IL12B APBB1IP NECTIN4 FAM20A CANT1 ARHGEF10 ADAMTS13 KIR2DL2 CX3CL1 PYY CD200 IL20RB CD200R1 RARRES1 CALB1 FGF5 SIAE ERBB3 PSCA CHMP6 VCPKMT WNT9A CCL27 PRKAB1 FBN2 CIAPIN1 S100A16 PIK3IP1 GSR FKBP7 APEX1 QPCT ANXA2 LILRB5 USP8 SPARCL1 STC1 TJAP1 ATXN10 SUMF1 PLXDC1 CA3 CRYZL1 MAP4K5 PROC PTPRK FCRL3 CD5 EPO MRC1 MMP13 CD300C INPP1 TRDMT1 SDHB CA5A TYMP SEMA4C LGALS1 CSPG4 WWP2 LRRFIP1 C1QL2 GP1BA ITIH1 TIMM10 CST3 ITGA11 RAD23B RNASEH2A RANBP1 PTPRR PKD2 ADGRB3 IFNGR1 CTSZ NPPB CFHR2 PTGES2 RAB11FIP3 GATD3 ART3 BOC ASAH2 ARG2 SHMT1 GASK1A PALM COL15A1 CNTN3 PLA2G15 CCL28 GHRL SORD PSAP CPB1 BIRC2 GALNT5 SORCS2 PLXNB2 DCC TCL1A CLSTN3 IQGAP2 GPC1 C1R RILPL2 PLCB2 PILRB BCR GLB1 DTD1 EDIL3 DDAH1 PRG3 XRCC4 CAPS NTRK3 ADIPOQ CLIC5 SHISA5 CPB2 FCGR2A NECTIN2 IST1 CD46 KLK1 MTHFD2 HCLS1 MYOM2 TOR1AIP1 PTN GLRX5 AFM MMP3 EPS8L2 SH2B3 PDGFRB FABP6 ROR1 ICAM2 ELOA DNMBP MINK1 FGF21 STAT2 GRN DYNLT1 CD84 AK2 VSNL1 SESTD1 CPXM2 ST3GAL1 BTD KLRK1 SFRP1 MITD1 CCL19 EIF4G3 MDH1 HPCAL1 CALCOCO2 MAPK13 REG3A IL20RA MECR CA14 FNDC1 IL17RB HSPA2 PTX3 DNPH1 BAG3 IL16 KDR SLC39A14 SPOCK1 OBP2B CBS PTPRC ITIH4 BCAT1 CCL4 DNAJA4 SPP1 ENPP5 CA4 EDAR MTIF3 CFHR4 ANG NPL TF DOK2 ADAM22 EPHX2 TNFRSF1A TIMP2 AHNAK SKAP1 SERPINB9 MILR1 PROK1 RHOC PRKAR2A DCTPP1 HBQ1 SDK2 FOLR1 ABCA2 CTSS SSC4D LXN LAYN UNC5D GPHA2 HAVCR1 EGLN1 CHIT1 LGALS3 CES2 CHI3L1 PLIN3 TGFB1 SAXO6 MSLN BPIFB1 ARHGAP45 CRISP3 KLK8 PON3 CAPG ICAM5 BLNK PPL CASP3 GP6 SPESP1 IRAK4 BANK1 UBXN1 HRC PAMR1 IDI2 CEACAM20 ENDOU KRT19 VNN2 CD14 PLA2G2A TMEM132A TNFRSF8 GP5 PDCD1 SERPINA1 NT5C GPD1 RABEP1 NPY PILRA NRCAM CD72 CLC SNED1 MDK SERPINC1 RBKS FCN1 PSTPIP2 CD8A NMNAT1 DNER ITGAV COL18A1 B4GAT1 CDHR1 MFAP4 CELSR2 FUT8 ART5 P4HB TBC1D17 ANKMY2 PYDC1 TNFSF12 CCL13 LCN2 OGFR AXL PDIA4 DNAJB1 PSME1 MTSS2 DAPP1 HNMT SERPINB6 CD36 CENPF PGLYRP1 HMOX1 RETN FKBP4 RECK CSF1 FGF23 B4GALT1 EFEMP1 PKLR AMN NCR1 PADI2 CEACAM21 TPMT AHSG ULBP2 LAIR2 PROCR BPIFB2 GFRAL DTYMK COL4A1 CNTN1 UBE2L6 TIPE2 PAEP CD274 TREM2 TEF ECHS1 PLA2G7 WFDC12 SGSH STK4 SCGB3A1 AMOTL2 SAT2 CRHBP CTSE CD300A GSTA3 GM2A IFNLR1 SELE CBLN4 DPP6 SLAMF6 GAL NIT1 BMPER PRSS22 CNP SNX2 SIGLEC1 MFAP5 SLITRK6 CLEC10A THBD CALCA C1QTNF6 TNFAIP2 CST5 POMC SERPINB8 CXCL17 PRKG1 GMFG IL36R AOC3 MEGF10 LCAT AMY2B NXPH3 TNFRSF9 MXRA8 CDHR5 MBL2 PEAR1 PRAP1 TIGIT TYRO3 FADD CCL23 KLB CWC15 MASP1 THBS2 ECI2 CASP9 NCF2 NINJ1 CTSB TNFRSF10A LTBP2 SNAP29 PRDX6 IGHMBP2 ANGPTL3 CCL22 SLMAP TACC3 MMP7 MATN3 SUSD5 CRIPTO GOLGA3 FURIN FCRL1 CTSV AMBP COQ7 F7 NUCB2 OMP TBCC SPAG1 CXCL16 SERPINF1 SLAMF8 HPSE PLEKHO1 COL3A1 TNC TALDO1 PTPRZ1 PPM1F CRYBB1 M6PR MAP2 APP FCRL5 LRIG1 RNASE4 CD164L2 LAMP3 OTOA TCN1 REG1A VNN1 ROBO4 NCAM1 BACC1 MEPE LZTFL1 CDC27 MTHFSD THBS4 VASN LILRA5 BCHE CXCL5 MYOM3 TXN SIGLEC6 RNASE3 ATP5IF1 PVALB STX16 TK1 MET DNAJC6 ESYT2 BGLAP PTK7 CHRDL2 SNAP25 CCER2 TNFSF13B MFGE8 TIE1 DPP7 PTPRB TSC22D1 EFCAB14 PODXL CD69 QSOX1 MCEE BAIAP2 CEP112 WIF1 PIK3AP1 ERC2 NPTXR CR2 AP1G2 ANGPTL7 ADGRE2 IL36G KLK13 IPCEF1 CSF2RB SUOX RBM17 ITGB5 CCL26 MMP8 IL17D GART RAB6A LIFR LILRB2 CD109 CLUL1 CDH15 VSIG10 DSCAM CILP HAVCR2 TGFBR2 RPA2 F2R A1BG RARRES2 MMP10 PARP1 FTCD SERPINE1 BST1 CSF3 GRIK2 ROBO1 GCHFR CLEC4G CRYGD SELENOP IL32 SFTPA2 CDCP1 PRDX5 SIGLEC8 DPEP2 BST2 CLSTN2 ENTPD5 AMY2A CASP10 GLRX TNFRSF1B THSD1 PAM NRP2 FKBP14 DSC2 GMPR IL7 IFNAR1 CFI SPTLC1 TXNRD1 GGH CD302 GALNT7 NFU1 CXCL9 LRIG3 FN1 IL2RA CRACR2A SDCCAG8 PDGFA REG4 DBH TNFRSF21 TFPI OLR1 SCARF2 YOD1 SCARF1 IL31RA NRTN SOST TLR1 TXNDC9 FGF2 SCN4B AKR1B1 CD27 FLT3 NUDT5 ALDH1A1 MEGF9 MPO MERTK SPRED2 EDN1 SEZ6 TFPI2 IL18R1 ITGA2 INHBB PTH1R GC IL22 CD22 OSTN RGMB SCPEP1 GPC5 ARSA SCG3 GPA33 SIL1 RNF43 CD1C EPHA4 ENG CTSH LCP1 PINLYP VGF HSBP1 LRRC25 SOD2 TCN2 ITGB7 NPDC1 AARSD1 GDNF INHBC ELN TNFRSF11A GALNT2 ICAM1 HS3ST3B1 TGFA OGA ANKRD54 CNPY4 GUSB DPT LY9 OPLAH CPM AFP DRAXIN SERPINB1 BPIFA2 IDO1 ADGRG1 PXN SLC4A1 CCN5 SNX15 HSPG2 ACYP1 CCL11 RAB2B SERPINB5 RPL14 FABP2 IL18 SEMA4D TDP1 MSMB ERI1 APOE CTHRC1 SSNA1 NCS1 THPO BMP6 GIMAP8 LPO STX7 PLAT APOH CLEC1A APCS FLRT2 LYZL2 FGL1 PSAPL1 FCRL6 CYTL1 CPA4 OXT ADD1 FSHB KLK10 ACP1 REN KLRD1 DARS1 THOP1 ACP6 SFTPD CCL5 SPON1 NEO1 IGSF8 NELL1 MEP1A SUGP1 LRPAP1 ADAM15 ANXA5 FETUB STXBP1 CCDC134 GP1BB PON2 EGFL7 PTPRH SIGLEC9 SCLY PAG1 CD164 PAXX CPXM1 CFD RBP2 NOTCH3 CEACAM8 C3 ZBP1 CLEC4A CCL8 YES1 SEMA3F KHK GLO1 MIF DSG2 ENAH TNFSF11 TEK PCDH9 LRRC37A2 CD276 WARS1 NOTCH1 GFER LRRN1 MCEMP1 SEC31A KLKB1 CLEC3B JAM3 BMP10 TGOLN2 CD33 INPP5D SORT1 ST13 TGFB2 NUDT2 GZMA FAM3B CD160 CTRB1 S100P VTI1A C9 BCAN TNFRSF13C SIRT2 FKBP5 ARSB PACS2 LEPR TLR4 MICALL2 IL12RB1 CC2D1A TGM2 ITIH5 PTGR1 KLK3 GZMB LGALS4 CXCL11 EGFR F2 AKR1C4 CDH5 IFI30 TRIM58 LSP1 GDF15 NAP1L4 KYNU NPHS1 FES SLIT2 PFKFB2 SELP TRAF2 CD244 EIF2AK2 APOA4 ENSA GCNT1 DKK3 IL18BP IGFBP2 C1QTNF9 TMPRSS5 CMC1 ADAM8 RBPMS2 ENTPD2 TAFA5 CRTAM VSIG2 MAPKAPK2 RRM2B FBP1 CLMP CLEC4D BOLA1 PGD PNMA1 PRND COLEC12 MGMT TCTN3 ENTR1 ACHE SV2A AOC1 PDZD2 NFKBIE IMMT CASP7 CD38 TINAGL1 APOBR RWDD1 SERPINA5 CPQ ADAMTSL4 LHPP FAM13A ARL2BP F11R UROS CLEC11A ADAM23 FSTL1 ALDH3A1 GGT1 HAGH LECT2 C7 PGA4 ICOSLG CLEC7A SUSD2 FCER1A GOLM2 CCL14 PDCD5 MIA CCN4 TREML2 EPPK1 VASH1 SIRPA CNTN4 EGF LYPD8 KAZALD1 CEACAM19 GUCA2A SUSD4 TRIM25 CLEC12A TIMP4 ORM1 PCDHB15 CSTB C1QTNF1 KIF1C PRR4 DSG4 EPHB6 GSTP1 PLSCR3 SMAD3 VAMP8 PRCP PEPD IGDCC4 LAMA4 NTF3 ADAMTS4 VMO1 COL28A1 DRC8 HRG TYRP1 IGF2R TPSAB1 NT5C3A CSF3R GRHPR THY1 CALCOCO1 REEP4 TGFBI IDUA ODAM FABP4 GAS2 SPINT3 COMP CCL18 ZFYVE19 FOXJ3 COMT GBP2 SPINT2 GCLM C1RL EHBP1 VEGFB RET DKKL1 IL17F HMCN2 STX8 XCL1 TXNDC15 TNFSF13 CXCL1 VWA1 EFHD1 LRTM2 SPINK6 SPRY2 CLEC6A CCN2 RNASE1 GLT8D2 TIMD4 MMP9 HYAL1 SERPING1 CHAD SULT1A1 PLA2G1B LTBR TGFBR3 NRP1 GRP FUCA1 SEL1L LRCH4 PSMD9 ADAMTSL2 CD300E CXCL12 OLFM4 ACOT13 SCARA5 PRELP REG3G MAMDC2 RALB C6orf58 EIF5 ANXA3 PAPPA HBZ BIN2 BTC FGR APOL1 MAX C1orf116 ERN1 CLIP2 EVI5 SFTPA1 ENTPD6 INSL4 MAN2B2 REG1B RBP5 SIGLEC7 ADM SCGB3A2 GALNT10 COL5A1 OCLN FHIT ESM1 OSM CDH2 IL5RA PLB1 PTPRF FLT1 GGACT RABEPK CSF1R LYAR GFRA3 VSTM2L CCL16 EXTL1 PRSS53 FCRLB C8B ENPP2 SELPLG CRNN BLVRB RASSF2 COL6A3 VWF FAM3D PCDH12 TPPP3 IGSF9 FBLN2 CCL15 KEL MINDY1 HS1BP3 VCAM1 PF4 TIMP3 APPL2 AIF1L COMMD1 AMIGO2 ACADSB VEGFA APOA2 CGREF1 GPR15LG BCL2L15 TG ENO2 TSPAN15 CEACAM5 FGFBP2 HSPB1 CFH MDGA1 PDIA3 ADAMTS8 LACTB2 TMPRSS11D PTPRN2 SUMF2 ACP5 PCOLCE ABHD14B CCL21 NIT2 ADAMTS16 IGFBP7 ALDH5A1 ZBTB16 WFIKKN1 GMPR2 ASAH1 KLRF1 ITPA KIRREL2 SEMA6C FLT4 CST6 RLN2 TREH SCARB2 PKN3 SLITRK1 HYOU1 DAPK2 GPIHBP1 HGF APOA1 PMVK UXS1 HIP1R EIF2AK3 FABP1 FAS VAT1 CCL20 FCRL2 SERPINI1 CPVL DDI2 NID1 CXCL6 PRSS8 PCDH17 CHMP1A SLA2 NFKB1 MEP1B LILRB4 CD226 ACY1 PAFAH2 ITGB6 NHLRC3 IL7R CTRC NBL1 GFAP NAGPA VAMP5 SPINK1 ATXN3 GRAP2 VCAN HADH S100A12 PLTP ENO3 CTSF C19orf12 UBAC1 RIDA MAPK9 PDZK1 DUSP29 PDCD6 CELA2A SERPINA4 LRRC38 LPL LY96 SFRP4 TP53I3 TMPRSS15 RSPO1 MTUS1 ITGA6 LUZP2 PPCDC GHR IFNGR2 SWAP70 IL33R CA6 LGALS9 TPSD1 TSPAN1 GSTT2B SHH TOP2B TNFRSF12A IL10RB ANGPT1 MPHOSPH8 IL1R2 MARCO IL1RAP NAA80 PRG2 PDGFRA MELTF CD70 NFASC TP53 ASRGL1 CERT1 METAP1D MVK PDE5A AKT3 CARHSP1 ASGR2 KLK6 CLEC5A TNFRSF10B RALY APOD IL10 DPEP1 EPHA2 MSRA CD63 IL17C DLL1 F10 CEP20 MAMDC4 LILRA6 CLEC4M WFIKKN2 SIRPB1 KIR3DL1 GFRA2 LIPF SERPINA11 PRTFDC1 CIT EPHA1
Column: Table_1.XLSX-2-Supplementary_table_2_1869_cis_pQTL_satisfied_the_included_criteria

Genes (84): SF3B4 SMOC2 SAT2 RGMB HMOX2 TEF EFNA1 MPHOSPH8 NBL1 PLTP HS6ST1 SFRP4 MMP9 GZMA TNFRSF11A SPP1 SOST CPE ITIH4 AXL ASPSCR1 NCAM1 MARCO IL18 SLC4A1 IGDCC4 LAYN SV2A WASHC3 VNN2 CACNB3 TNFSF11 RSPO3 FSHB PEAR1 EPHB4 LGALS1 OGA LRRC37A2 TFPI IGHMBP2 ENPP6 THOP1 FOXO1 GHR HYAL1 FGFR4 FN1 MEPE MGMT UBE2L6 ADAM12 CTSB SELENOP MBL2 ERI1 SERPINF2 ATXN3 MST1 PARD3 CASP9 TNFRSF19 AAMDC MSRA BOC ATXN10 CELSR2 PTPRZ1 SPRED2 SEPTIN8 LRIG1 NHERF2 LY6D BOLA1 COMP VAT1 TIMP2 C6orf58 ACHE TNFRSF6B TPPP3 NFATC1 USP8 TGFA
Column: Table_1.XLSX-3-Supplementary_table_3_The_results_of_MR_and_SMR

Genes (82): SEPTIN8 TFPI NBL1 C6orf58 FGFR4 PLTP RGMB PTPRZ1 BOLA1 ATXN3 IGDCC4 TNFRSF6B IL18 MST1 MARCO SPRED2 THOP1 AAMDC HS6ST1 WASHC3 EPHB4 MSRA LRIG1 NCAM1 SF3B4 ERI1 FOXO1 LRRC37A2 SLC4A1 HYAL1 CELSR2 VAT1 GHR IGHMBP2 VNN2 USP8 CACNB3 SV2A SMOC2 TIMP2 TPPP3 SPP1 FSHB SELENOP SERPINF2 MPHOSPH8 LY6D TGFA PARD3 AXL RSPO3 COMP GP1BB CPE SFRP4 EFNA1 OGA CASP9 ADAM12 MBL2 TNFRSF19 LGALS1 NHERF2 ATXN10 BOC ENPP6 GZMA UBE2L6 MMP9 MGMT TEF FN1 SAT2 ACHE PEAR1 SOST MEPE CTSB HMOX2 LAYN TNFSF11 ITIH4
Column: Table_1.XLSX-4-Supplementary_table_4_The_colocalization_results_of_84_proteins

Genes (6): CPE ACHE CELSR2 LRRC37A2 LRIG1 FSHB
Column: Table_1.XLSX-8-Supplementary_table_8_Subgroup_analysis_results

Genes (8): FN1 ACHE CELSR2 FOXO1 HS6ST1 CPE LRIG1 FSHB
Column: Table_1.XLSX-21-Supplementary_table_21_The_druggability_evaluation_for_nine_proteins_supported_by_high_colocalization

Paper: PMC11543481
